Paper: PMC11853514
Gene lists read by software from the paper's tables and supplementary files (Rummagene). Names were converted to human gene symbols, whatever the organism studied; row order is not kept.

Column: 12885_2025_13692_MOESM1_ESM.docx-0-Name
Genes (5): FN1, GAPDH, LAIR1, MAP2K7, PTK2
